Paper: PMC10205639
Gene lists read by software from the paper's tables and supplementary files (Rummagene). Names were converted to human gene symbols, whatever the organism studied; row order is not kept.

Column: main.nxml--Item
Caption: coefficient could measure the degree of internal consistency. CITC ensures that correlation is unbiased. **Table 3**  Results of reliability analysisPI1PI2PI3AE1AE2AE3PN1PN2PN3PS1PS3PS4RFC1RFC2RFC3TFC1TFC2TFC3
Genes (11): APP, PI3, PSEN1, SLC4A3, RFC2, SERPINA1, RFC1, RFC3, SCN10A, SERPINB1, SLC4A1
